Paper: PMC11788708
Source: Rummagene, which extracts columns of genes from supplementary tables. Genes are given as human symbols even where the study used another organism, and not in the table's order.

Column: alm-45-2-146.nxml-Table_1-Molecular_target
Genes (10): CD33 CD276 CD22 DLL3 CD70 IL3RA CD19 KLRK1 EGFR GPC3
